Paper: PMC11121169 (part 1 of 3)
Source: Rummagene, which extracts columns of genes from supplementary tables. Genes are given as human symbols even where the study used another organism, and not in the table's order.

Column: mmc2.xlsx-Table_S2-Unnamed_1
Genes (832): AAMDC, ABAT, ABCA5, ABCB1, ABHD6, ACAT2, ACO1, ACOT11, ACP1, ACSL4, ACSS2, ADAM19, ADAMTSL1, ADAMTSL2, ADAMTSL3, ADARB1, ADCY7, ADGRA2, ADGRA3, ADGRL4, ADH1B, ADIPOR2, ADK, AEBP1, AGFG2, AIF1, AKNA, AKR1B1, AKR1C1, ALAD, ALDH1B1, ALDH1L1, ALDH2, ALDH3B1, ALPL, AMDHD1, AMHR2, AMOT, AMPD2, ANKRD36, ANKRD36C, ANKRD6, ANO4, AP1AR, APCDD1, APOBEC3G, APOE, ARFGAP3, ARFGEF2, ARHGDIB, ARHGEF25, ARMCX2, ARMCX3, ARSI, ARSK, ASS1, ATF3, ATP10A, ATP1B2, ATP2B3, ATP6V1A, ATP6V1D, ATP8B1, ATP9A, ATRN, AVPI1, AXIN2, B3GLCT, B3GNT7, B3GNT9, B4GALT5, BAIAP2L1, BANP, BCAM, BCL2, BEX3, BICC1, BIRC3, BMP4, BNC2, BPNT1, BRI3, BRINP2, BTG2, BTN3A2, C12orf57, C3AR1, C7, CAB39L, CACHD1, CACNA1H, CACNA1I, CACNB2, CADM1, CALCRL, CALN1, CAMK2D, CAMK2N1, CARD11, CARD19, CASK, CASZ1, CBLN4, CCDC170, CCDC57, CCDC69, CCN2, CCN3, CCNH, CD302, CD320, CDC14B, CDC25B, CDH23, CDH4, CDKN2C, CDS1, CEBPD, CELF2, CEP112, CEP128, CES2, CHCHD2, CHDH, CHMP4C, CHN2, CIAPIN1, CILK1, CIMIP2B, CISD1, CISD2, CKB, CKS2, CLDN1, CLDN12, CLK1, CLPTM1, CMAS, CMSS1, CNN2, CNTN1, COA4, COL14A1, COL27A1, COL5A1, COQ10A, COX18, CPLX1, CPOX, CPT2, CREBL2, CRYAB, CRYBG1, CSF1R, CSF3R, CSMD2, CSRP1, CTPS1, CTSA, CYB5A, CYBRD1, CYC1, CYCS, CYP11A1, CYP17A1, CYP21A2, CYP3A5, CYP51A1, CYSTM1, CYTH2, DAB2IP, DCN, DDIT4, DECR1, DENND2A, DENND3, DEPDC5, DHCR24, DHCR7, DLG3, DMAP1, DMD, DMWD, DNAH11, DNAI3, DNAJA3, DNAJC12, DNAJC6, DOCK4, DPH3, DPP4, DUSP1, DUSP16, DXO, DYSF, EBF1, EBP, ECE1, EEF1E1, EFEMP2, EGR1, EHHADH, EID1, EIF4E3, ELMO1, ELOVL5, ELOVL6, ENAH, ENO2, ENPP1, ENPP3, ENPP4, ENPP5, ENTPD5, EOLA1, EPB41L1, EPB41L4B, EPHB4, EPHX2, ERMP1, EVL, EXTL2, F8, FADS1, FADS2, FADS6, FAHD1, FAM107B, FAM135B, FAM171B, FAM221A, FAM53B, FASN, FAT1, FBLIM1, FBLN5, FBN2, FBP1, FBXL12, FBXL13, FBXO2, FDFT1, FDPS, FDX1, FDXR, FERMT1, FGD1, FGD2, FGFR4, FGFRL1, FHL1, FKBP1A, FKBP5, FLI1, FLNB, FLT1, FLT4, FMN1, FMNL3, FOLR2, FOS, FOXO4, FOXP4, FRMD4A, FRMD4B, FRMD5, FRMD6, FSTL3, FZD4, FZD7, GALNT16, GALNT17, GALNT2, GCLM, GCOM1, GFRA1, GGTA1, GHITM, GJA1, GLIPR1, GLMP, GLO1, GLUL, GMIP, GNB5, GNG7, GNPTG, GNS, GOLGA8B, GOLM2, GPAM, GPR34, GPR63, GPRC5C, GRAMD1B, GRAMD2B, GRB10, GRK5, GSTA1, GSTA3, GSTA4, GUK1, HABP4, HDAC9, HEG1, HGF, HIF3A, HLF, HLTF, HMGCR, HMGCS1, HOOK1, HOXA5, HSD17B11, HSD17B7, HSD3B2, HSPA1A, HSPA4L, HSPA9, HSPD1, HSPE1, HSPE1-MOB4, HTATIP2, HYAL1, HYDIN, ICMT, IDI1, IER2, IFRD1, IGDCC4, IGFBP3, IGSF10, IKZF1, ING5, INHA, INMT, INPP4B, INPP5D, INSIG1, IRAK3, ISYNA1, ITPK1, ITPR3, JADE3, JDP2, JUN, KANK2, KCNA4, KCNMB4, KCNN2, KCNQ3, KCTD12, KGD4, KIAA0040, KIF3C, KITLG, KLF15, KLHDC8A, KLHL5, KLHL6, KRT80, KSR1, LAMB1, LAMC3, LDAH, LDLR, LDLRAD3, LEF1, LENG8, LEPROTL1, LGALSL, LHFPL6, LMOD1, LONP1, LPAR1, LPIN3, LRRC38, LRRC58, LRRC59, LSS, LTBP2, LTBP4, LUM, MAN2A1, MAOB, MAP1B, MAP3K13, MAP3K15, MAPK10, MAPK8IP1, MARCKSL1, MATCAP1, MATN2, MC2R, MCOLN3, MED21, MERTK, MFAP4, MFGE8, MGARP, MGAT4A, MGP, MGST1, MICAL2, MIMS2, MIX23, MLXIPL, MMAB, MOAP1, MOCOS, MOSPD1, MOSPD3, MRC2, MRPL1, MRPS28, MRPS33, MS4A6A, MSMO1, MT-ATP6, MT-ATP8, MT-CO1, MT-CO3, MT-CYB, MT-ND4, MT-ND5, MT-ND6, MTHFD2, MTHFD2L, MTMR6, MVD, MVK, MXD4, MXRA5, MYLIP, MYLK, MYO10, MYO15B, MYO16, MYO1B, MYO1E, MYO5C, NAALAD2, NANP, NAV2, NBPF1, NBPF20, NCEH1, NCLN, NDFIP2, NDUFA5, NDUFAF1, NDUFB5, NDUFS6, NEGR1, NEU1, NEURL1B, NFASC, NFE2L3, NFKBIA, NFKBIZ, NGEF, NIBAN1, NID1, NLGN3, NPC1, NR0B1, NR2F1, NR3C2, NR4A1, NR4A2, NRCAM, NSDHL, NSFL1C, NT5DC2, NTMT1, NUDT19, NXN, NXPH1, NYNRIN, OBSCN, OBSL1, OGFR, OTULINL, OXCT1, P3H2, P3H3, P4HB, PAFAH2, PAK3, PAK5, PALD1, PALM, PALMD, PANX1, PAPSS2, PARM1, PATJ, PC, PCBP4, PCCB, PCDH17, PCDH18, PCGF5, PCLO, PCNX2, PCYT2, PDE1C, PDE5A, PDE8B, PDGFRA, PDP2, PDZRN3, PEAR1, PEG3, PER1, PERP, PEX3, PGAM1, PGAM5, PGGHG, PGM1, PGRMC1, PHACTR2, PHF19, PHLDB3, PHYH, PHYHIPL, PI4K2B, PIK3R1, PITPNM3, PITRM1, PLA2R1, PLB1, PLCB2, PLCG2, PLCL1, PLCXD3, PLD1, PLEK2, PLEKHA6, PLEKHB2, PLEKHG5, PLK2, PLXDC2, PODXL2, POGLUT3, POLE, POLL, PON2, PORCN, POU6F1, PPA1, PPM1E, PPM1M, PPP3CA, PRDM11, PRDX2, PRDX3, PRDX5, PRELP, PRICKLE2, PRKAA2, PRKAB2, PRKAR2B, PRKCA, PRKD1, PRLR, PROX1, PRRX1, PSAT1, PSD3, PTGER4, PTGFR, PTGS1, PTGS2, PTMS, PTPRC, PTPRJ, PTPRN2, PYCR2, QPCT, RAB22A, RAB3B, RABL3, RAD1, RAI2, RANBP10, RAP1GAP, RASSF4, RBM6, RBMS3, RCCD1, RCN3, RCSD1, RDH11, RDX, REC8, REPS2, REXO2, RGN, RGPD8, RGS1, RHBDD2, RHBDF2, RHOBTB2, RIDA, RNASE6, RNASEK, RNASET2, RNF128, RNF207, RNF217, ROR2, RORB, RRP12, RTN4IP1, RUNDC3B, RYR1, S100A6, SAMD12, SAR1B, SARAF, SATB2, SC5D, SCAND3, SCAP, SCARA3, SCARB1, SCCPDH, SCD, SCNN1A, SCPEP1, SCRN2, SCUBE3, SEC11C, SELENBP1, SEMA3C, SEMA3D, SERAC1, SERINC5, SESN3, SETBP1, SFMBT2, SFRP1, SFXN2, SFXN4, SGK1, SGSM2, SH2D4A, SH3BGR, SH3BP5, SH3D19, SH3TC1, SHF, SHISA4, SHROOM2, SIGLEC11, SLC12A2, SLC16A1, SLC16A7, SLC1A2, SLC1A3, SLC1A4, SLC22A3, SLC25A29, SLC26A2, SLC27A6, SLC2A13, SLC2A14, SLC2A4RG, SLC31A1, SLC37A2, SLC39A11, SLC3A2, SLC41A2, SLC46A1, SLC4A3, SLC4A8, SLC50A1, SLC6A6, SLC6A9, SLC7A8, SLC9A9, SLCO2B1, SLIT3, SLITRK4, SMAP2, SMIM10L2A, SNAI2, SNTB1, SOAT1, SOD1, SORL1, SOX13, SOX4, SPATA31G1, SPATS2L, SPECC1, SPTSSA, SQLE, SREBF2, SRPRB, SSPN, ST3GAL4, ST6GALNAC5, ST8SIA1, ST8SIA5, STAMBPL1, STAR, STARD4, STEAP2, STRIP2, SULT1E1, SULT2A1, SVIL, SYAP1, SYDE1, SYDE2, SYK, SYP, SYT14, SYTL4, SYTL5, TAFA2, TATDN3, TBC1D1, TBXAS1, TC2N, TCEAL9, TCTN3, TEC, TEF, TENM3, TESC, TFEB, TFEC, TGFBR3, THSD7A, TIMP3, TIPARP, TKFC, TLCD4, TLR5, TLR7, TM7SF2, TMEM135, TMEM147, TMEM14B, TMEM176B, TMEM178B, TMEM200A, TMEM229B, TMEM33, TMEM38B, TMEM45A, TMEM47, TMEM64, TMEM97, TMIGD3, TNFRSF21, TNFRSF25, TNFSF13B, TNIK, TNRC18, TOB1, TOB2, TPD52L1, TPM1, TPMT, TRAF1, TRAF5, TRAPPC2L, TRIM11, TRIM25, TRIP10, TRPM2, TRUB1, TSC22D1, TSGA10, TSHZ3, TSPAN12, TSPAN18, TSPOAP1, TSPYL2, TTC39A, TTLL3, TTN, TUBA1B, TUBA4A, TUBB4A, TUFT1, TXN2, TXNDC17, TXNRD1, UNC5C, UQCRFS1, USP53, VAPB, VASH1, VAT1, VCAM1, VLDLR, VPS37B, VSNL1, VTN, WDFY4, WDR31, WHR1, WIPF3, WNK2, WNT4, XYLT1, ZBTB16, ZBTB7C, ZDHHC9, ZFAND4, ZFHX4, ZIM2, ZNF185, ZNF230, ZNF275, ZNF385A, ZNF418, ZNF483, ZNF540, ZNF577, ZNF649, ZNF677, ZNF711, ZNF787, ZNHIT2, ZRANB1

Column: mmc2.xlsx-Tabel_S3-Unnamed_1
Genes (6): ATRX, CADM1, FBXW7, FH, KCNJ5, ZNRF3

Column: mmc2.xlsx-Tabel_S3-Unnamed_2
Genes (6): ATP1A1, CDKN2A, LRP6, MC2R, PRKACA, RPL22

Column: mmc2.xlsx-Tabel_S3-Unnamed_3
Genes (6): ATP2B3, LGR5, NF1, PDE11A, PRKAR1A, TP53

Column: mmc2.xlsx-Tabel_S3-Unnamed_4
Genes (6): CACNA1D, GNAS, KMT2B, PDE8B, RB1, RNF43

Column: mmc2.xlsx-Tabel_S3-Unnamed_5
Genes (6): APC, ARMC5, AXIN1, CACNA1H, DAXX, TERT

Column: mmc2.xlsx-Tabel_S3-Unnamed_6
Genes (6): CLCN2, CTNNB1, MED12, MEN1, PRKACB, TCF7L2

Column: mmc2.xlsx-Table_S4-Unnamed_1
Genes (799): AASS, ABAT, ABCA5, ABCB1, ABHD6, ABI3BP, ACADSB, ACO1, ACP1, ACSL4, ACTR3C, ADAM19, ADAMTSL1, ADAMTSL3, ADARB1, ADGRE5, ADGRL1, ADGRL4, ADIPOR2, AEBP1, AFF3, AHI1, AHNAK, AK3, AKAP17A, AKR1B1, ALAD, ALDH1B1, ALDH1L1, ALDH5A1, ALPL, AMDHD1, AMHR2, AMOT, AMPD2, ANAPC13, ANKRD26, ANKRD36, ANKRD36C, ANKS1B, ANKS6, ANO4, AP1AR, APCDD1, ARFGEF2, ARGLU1, ARHGEF26, ARL2BP, ARMCX2, ARMCX3, ARSA, ARSJ, ASTN1, ASXL1, ATG4B, ATP1B2, ATP2B3, ATP6V1A, ATP8B3, ATRN, AVPI1, AXIN2, B3GNT9, B4GALNT3, B4GALT5, BAALC, BACE2, BAG2, BAG3, BAIAP2L1, BANP, BBS4, BEX3, BHLHE40, BICC1, BMP4, BNC2, BPNT1, BRD1, BRI3, BSN, BTBD3, BTN3A2, C11orf68, C2orf69, C4A, C8orf33, CAB39L, CACNA1C, CACNA1I, CACNB2, CADM1, CALB1, CALN1, CAMK2D, CARD10, CARD19, CARMIL1, CASZ1, CATSPERT, CAV2, CAVIN1, CCDC142, CCDC170, CCDC57, CCDC69, CCDC8, CCDC80, CCN3, CD209, CDC42EP3, CDH23, CDK11A, CDS1, CEBPD, CENPC, CENPT, CEP112, CEP128, CERS6, CERT1, CES4A, CFL2, CHERP, CHUK, CIAO3, CILK1, CKB, CLASRP, CLCN5, CLDN1, CLK1, CMAS, CNKSR2, COA3, COA4, COL12A1, COL14A1, COL16A1, COL1A2, COL27A1, COL5A1, COL6A3, COQ10A, COX18, CPEB1, CPLX1, CPOX, CPPED1, CPT2, CREBL2, CREG1, CSF1R, CSRNP1, CTNNBL1, CTPS1, CTTNBP2, CYB5A, CYP11A1, CYP11B2, CYP17A1, CYP3A5, CYP51A1, CYSTM1, DCN, DDAH1, DDIT4, DDR2, DDX27, DECR1, DEPDC5, DHCR24, DLG3, DLL1, DMAC1, DMAP1, DMD, DMWD, DNAH1, DNAH11, DNAH14, DNAI3, DNAJB5, DNAJC15, DNAJC19, DNAJC6, DOCK4, DOCK6, DOCK9, DOLPP1, DPH3, DPP4, DSP, DTNA, DTNBP1, DTWD2, DUSP1, DUSP10, DUSP16, DXO, DYNC2I1, E2F3, EBP, ECT2, EEF1A2, EEF1D, EHBP1L1, EHHADH, ELAPOR2, ELMO1, ELOVL6, EMID1, EMILIN1, ENO2, ENPP1, ENPP3, ENTPD5, EOLA1, EPB41L1, EPB41L4B, EPHA2, EPS8L2, ERMP1, ETV5, EVC2, EVL, EXOC4, EXTL2, F8, FAAH, FADS6, FAHD1, FAM107B, FAM135B, FAM13C, FAM171A1, FAM171B, FAM193B, FAM43B, FAM53B, FAM8A1, FANK1, FAT1, FBLIM1, FBN2, FBXL12, FBXL13, FBXO2, FBXO44, FBXW2, FDX1, FERMT1, FGD1, FHL1, FLRT2, FMNL3, FNBP4, FOXO4, FOXP2, FRMD5, FRMD6, FRY, FSTL3, FTCDNL1, FUT8, FZD6, GALNT13, GALNT16, GCLM, GEM, GFRA1, GHITM, GHR, GJA1, GLI2, GLIS2, GNB5, GNG12, GNS, GOLGA8B, GOLM2, GPAM, GPC4, GPCPD1, GPR137B, GPRC5C, GRAMD1B, GRAMD2B, GRB10, GRK3, GRK5, GSDMD, GSKIP, GSTA1, GSTA3, GSTA4, GSTM2, GUK1, HABP4, HDAC5, HDAC9, HDHD2, HDHD3, HEPH, HHIP, HLA-DMA, HLA-DMB, HLA-DOA, HLF, HLTF, HMCN1, HMGCR, HMGCS1, HMOX1, HNRNPU, HOXD3, HS3ST1, HSDL1, HSF4, HSPA1A, HSPD1, HTATIP2, ICMT, IDH1, IFRD1, IGF2BP2, IGSF10, IGSF11, IL34, INHA, INPP4B, INPP5D, IPMK, IPPK, IRAK2, IRS2, ISCA1, ISYNA1, ITPKB, ITPR3, JADE3, JKAMP, KANK2, KCNA4, KCNMB4, KCNN2, KDM1B, KIF26B, KIF3C, KIZ, KLF4, KLHL15, KLHL2, KLHL6, KPNA3, KRT80, KSR1, LAMB1, LAMC3, LDAH, LDLR, LDLRAD3, LEF1, LENG8, LEPROTL1, LGALS8, LGALSL, LIN7A, LIPA, LMO7, LMOD1, LMTK2, LONRF3, LRRC58, LRRC61, LRRFIP1, LRRK2, LTBP4, LUC7L3, LY6E, LYRM7, MAGI2, MAP1B, MAP2K4, MAPK10, MAPK7, MAPK8IP1, MAPK8IP3, MARCKSL1, MATCAP1, MBOAT2, MCF2L, MCM8, MCOLN3, ME1, MED21, MERTK, MFAP4, MFGE8, MGARP, MGST1, MICAL1, MICAL3, MICALL2, MIMS2, MIX23, MLLT1, MLLT3, MMAB, MNDA, MNT, MOCOS, MOSPD1, MOXD1, MPC2, MPG, MPPED2, MRPL1, MSMO1, MT-ATP6, MT-ATP8, MT-CO1, MT-CO2, MT-CO3, MT-CYB, MT-ND1, MT-ND2, MT-ND3, MT-ND4, MT-ND4L, MT-ND5, MT-ND6, MT1E, MT2A, MTMR3, MTMR6, MTSS1, MYH10, MYH11, MYLK, MYO10, MYO16, MYO18A, MYO5C, NAV3, NBEA, NBPF1, NBPF20, NCAPH2, NCEH1, NDEL1, NDUFA5, NDUFB5, NEBL, NEDD9, NFATC2, NFE2L3, NFKB2, NFKBIA, NIBAN1, NIPAL2, NKTR, NLGN3, NLRP1, NNT, NOSIP, NPIPA1, NR0B1, NR1H4, NR2F1, NR3C2, NR4A1, NR4A2, NR5A1, NRCAM, NRDE2, NRIP3, NT5DC2, NTAQ1, NUDT19, NUMBL, NUP85, OBSL1, OGFR, OSBPL5, OSTM1, OXCT1, P3H3, PABPC1L, PAK3, PALD1, PALM, PAPSS2, PAQR3, PAQR5, PBX1, PC, PCBP4, PCDH15, PCDH18, PCDH7, PCGF5, PCNX2, PCOLCE, PDE5A, PDE8B, PDZRN3, PEG3, PELO, PER1, PER2, PER3, PERP, PEX3, PEX7, PFKFB3, PGM1, PGRMC1, PGRMC2, PHF19, PHLDB3, PHYH, PHYHIPL, PI4K2B, PIEZO1, PITPNM3, PKD1, PKHD1L1, PLB1, PLCB1, PLEK2, PLEKHB2, PLEKHG5, PLS3, PLXNA3, PML, POLE, POLE4, POLL, PORCN, PPA1, PPIC, PPIF, PPL, PPP1R16A, PPP1R18, PPP1R3B, PPP3CA, PQBP1, PRDM11, PRDX3, PRICKLE2, PRIMPOL, PRKAA2, PRKAB2, PRKAR2B, PRKCZ, PRKD1, PRLR, PRPF3, PRRX1, PRUNE2, PSAT1, PSD3, PTCH1, PTGFR, PTMS, PYCR2, QDPR, QTRT1, RAB18, RAB22A, RAB3B, RABL3, RAD1, RAI2, RANBP10, RAP1GAP, RAPGEF3, RAPGEF5, RARG, RASA4, RBM43, RBM6, RDX, REC8, RELN, REPS2, RGPD5, RGPD8, RGS2, RIDA, RIOX2, RNF103, RNF128, RNF14, RNF141, RNF187, RNF207, RORB, RPL18, RPLP0, RPS19, RRAGD, RTN4, RTN4IP1, RUNDC3B, RUNX1, RUSC2, S1PR1, SAFB2, SAR1A, SAR1B, SCAP, SCARA3, SCARB1, SCCPDH, SCD, SCN3B, SCPEP1, SCRN2, SDHC, SEC11C, SELENBP1, SEMA3C, SEMA3D, SERINC1, SERINC5, SESN3, SF3A2, SFXN4, SGSM2, SH3TC1, SHF, SHISA4, SHROOM2, SIKE1, SLC12A2, SLC16A1, SLC16A2, SLC16A7, SLC1A4, SLC26A2, SLC2A13, SLC2A14, SLC37A1, SLC41A2, SLC4A3, SLC4A8, SLC6A6, SLC6A9, SLC7A8, SLF2, SLITRK4, SLX4, SMARCC2, SMIM10, SMIM10L2A, SNRPA, SNTB1, SOAT1, SOX13, SOX4, SPATS2L, SPECC1, SPOCK1, SQLE, SRP9, SRSF4, SSC5D, SSH3, SSPN, ST3GAL6, ST6GALNAC5, ST8SIA1, STARD9, STEAP2, STN1, STS, STX3, STXBP5L, SULT1E1, SULT2A1, SYAP1, SYK, SYNE3, SYP, SYT14, SYTL2, SYTL5, TAFA2, TASP1, TATDN3, TBC1D1, TBXA2R, TCAF1, TCEAL9, TCIRG1, TEC, TEF, TENM4, TENT5A, TESC, TGFB1I1, TGFB3, TGFBR3, TIMP3, TLCD4, TM7SF2, TMCC3, TMEM106B, TMEM135, TMEM14B, TMEM170B, TMEM176B, TMEM178B, TMEM192, TMEM242, TMEM268, TMEM33, TMEM38B, TMEM45A, TMEM47, TMEM64, TMEM68, TMEM97, TMUB1, TNFRSF25, TNFSF13B, TNRC18, TOB1, TOB2, TOM1, TOR1AIP2, TPD52L1, TPGS2, TPP1, TPST2, TRIP10, TRUB1, TSC22D1, TSHZ3, TSNARE1, TSPAN12, TSPYL2, TTLL3, TUBB4A, TWF2, TXN, TXNRD1, UHMK1, UPF3B, USP15, USP36, USP54, VAPB, VAT1, VAT1L, VCAM1, VCAN, VEGFA, VPS37B, VSNL1, WDR31, WDR59, WFS1, WHR1, WIPF3, WNK2, WNT4, XYLT1, YOD1, ZBTB46, ZBTB7C, ZC3H12A, ZFHX4, ZFPM2, ZFYVE19, ZIM2, ZNF141, ZNF189, ZNF224, ZNF275, ZNF282, ZNF331, ZNF418, ZNF449, ZNF469, ZNF483, ZNF577, ZNF589, ZNF622, ZNF649, ZNF704, ZNF711, ZNF774, ZNF787, ZNHIT2, ZRANB1

Column: mmc2.xlsx-Table_S4-Unnamed_5
Genes (1544): A2M, AACS, AAMDC, AASS, ABAT, ABCA3, ABCA5, ABCA6, ABCB1, ABCC9, ABCD2, ABCG2, ABHD5, ABHD6, ABLIM1, ABLIM2, ACADSB, ACAT2, ACOT11, ACP1, ACSL4, ACSL6, ACSS2, ACTN4, ACTR3C, ADA2, ADAM19, ADAMTSL1, ADAMTSL2, ADAMTSL3, ADAP2, ADARB1, ADCY1, ADCY7, ADGRA3, ADGRE5, ADGRG2, ADGRG6, ADGRL4, ADH1B, ADHFE1, ADIPOR2, ADK, AEBP1, AEN, AFAP1, AFAP1L1, AFF3, AFG3L2, AGFG2, AGPAT4, AHI1, AIF1, AIMP2, AKNA, AKR1B1, AKR1C1, ALAD, ALDH1B1, ALDH1L1, ALDH3B1, ALDH5A1, ALG10B, ALKAL2, ALOX5AP, ALPL, ALS2CL, AMDHD1, AMER1, AMHR2, AMOT, AMOTL1, ANAPC10, ANAPC13, ANGPT1, ANGPTL1, ANK2, ANK3, ANKFY1, ANKH, ANKRA2, ANKRD26, ANKRD27, ANKRD36, ANKRD36C, ANKRD44, ANKRD50, ANKRD6, ANKS1A, ANKS6, ANO4, ANXA6, AOC3, AP1AR, APCDD1, APLNR, APOBEC3G, APOE, APOLD1, APOO, APRT, AR, ARFGAP3, ARFGEF2, ARHGAP10, ARHGDIB, ARHGEF17, ARHGEF25, ARID5B, ARL4A, ARL5B, ARMCX2, ARMCX3, ARMCX4, ARMCX6, ARPC5L, ARPIN, ARRDC3, ARSK, ASF1A, ASPN, ASS1, ASTN1, ATAD3A, ATG4D, ATG9A, ATP10A, ATP1B2, ATP6V0B, ATP6V0C, ATP6V1A, ATP6V1D, ATP6V1G1, ATP6V1H, ATP8B4, ATP9A, ATRN, AUTS2, AVPI1, AXIN2, AXL, B3GLCT, B3GNT7, B3GNT9, B4GALNT3, B4GALT5, BAALC, BAIAP2L1, BAMBI, BASP1, BBS10, BCAM, BCL11B, BCL2, BCL6, BCL6B, BCL7C, BDH1, BEX3, BGN, BHLHE41, BHMT2, BICC1, BIRC3, BIVM, BMP4, BMPR1A, BNC2, BOK, BPNT1, BPNT2, BRI3, BRINP2, BSN, BTBD3, BTG2, BTN3A2, BTNL9, BZW1, C12orf57, C1QB, C1QC, C1QTNF7, C1orf21, C1orf50, C3, C3AR1, C7, C8orf33, CAB39L, CACHD1, CACNA1D, CACNA1H, CACNA1I, CACNB2, CADM4, CALCRL, CALML4, CALN1, CAMK1D, CAMK2D, CAMK2N1, CAND2, CARD10, CARD11, CARD19, CARMIL1, CARNMT1, CASK, CASP1, CBLN4, CCBE1, CCDC102B, CCDC120, CCDC122, CCDC170, CCDC28B, CCDC51, CCDC57, CCDC68, CCDC69, CCDC8, CCDC97, CCN2, CCN3, CCND1, CCND3, CCNH, CD302, CD320, CD33, CD36, CD4, CD83, CDC14B, CDC40, CDC42EP4, CDH23, CDK18, CDK20, CDKL1, CDKN1A, CDKN2C, CDS1, CEBPD, CELF2, CEP112, CEP128, CERT1, CES2, CETN2, CFAP251, CHCHD2, CHDH, CHGB, CHN1, CHN2, CHST12, CIAPIN1, CILK1, CIMIP2B, CISD1, CIT, CKB, CKS2, CLCN3, CLCN5, CLDN1, CLDN12, CLEC14A, CLK1, CLMN, CLPB, CLPTM1, CLTB, CLU, CMAS, CMSS1, CNRIP1, CNST, CNTN1, COL14A1, COL27A1, COL4A1, COL4A2, COL4A3, COL4A4, COL5A1, COL5A3, COL8A1, COLEC11, COLGALT2, COMMD3-BMI1, COMMD8, COQ10A, COQ8A, COQ9, COX18, CPEB4, CPLX1, CPOX, CPT2, CPVL, CRADD, CREBL2, CRYAB, CSF1, CSF1R, CSF2RA, CSF3R, CSGALNACT1, CSMD2, CSRP1, CTIF, CTPS1, CTSA, CTSH, CTSZ, CTTNBP2, CUBN, CXCR4, CYB561, CYB561A3, CYB5A, CYBA, CYBB, CYBRD1, CYC1, CYCS, CYFIP2, CYP11A1, CYP17A1, CYP21A2, CYP51A1, CYSTM1, DAB2IP, DARS2, DCN, DDB2, DDIT4, DDR1, DDRGK1, DDT, DECR1, DENND2A, DENND3, DENND6B, DEPDC5, DHCR24, DHCR7, DHRS7, DHX32, DIPK2B, DIXDC1, DLG2, DLG3, DLK1, DMAP1, DMD, DMGDH, DNAH1, DNAH11, DNAI3, DNAJA3, DNAJC12, DNAJC6, DNASE1L1, DOCK10, DOCK2, DOCK4, DOCK5, DPF3, DPH3, DPP3, DPP4, DSEL, DTNA, DUSP1, DUSP16, DUSP5, DYSF, E2F3, EARS2, EBF1, EBP, ECE1, ECHDC2, ECM1, ECT2, EDA2R, EDIL3, EEF1E1, EFEMP1, EFEMP2, EGFR, EGR1, EGR3, EHHADH, EID1, EIF2S2, EIF4E3, ELF4, ELMO1, ELOVL1, ELOVL5, ELOVL6, EMID1, EML4, EML6, EMP1, EMP3, ENAH, ENPEP, ENPP1, ENPP3, ENPP4, ENPP5, ENTPD5, ENTREP3, EOLA1, EPAS1, EPB41L1, EPB41L4B, EPHB4, EPHX2, EPOR, EPS8, EPSTI1, ERBB2, ERCC2, ERG28, ERMP1, ESAM, ESR1, ETV1, EVC, EVC2, EVL, EXTL2, F13A1, F8, FADS1, FADS2, FADS6, FAM107B, FAM135B, FAM13C, FAM162A, FAM169A, FAM171B, FAM20C, FAM221A, FAM222A, FAM53B, FANK1, FARP1, FASN, FBLIM1, FBLN5, FBN2, FBP1, FBXL13, FBXO2, FBXO21, FBXO32, FCGR2B, FCGR2C, FDFT1, FDPS, FDX1, FDXR, FERMT1, FGD1, FGD2, FGD6, FGF12, FGFR1, FGFR4, FGFRL1, FHL1, FHL5, FIRRM, FKBP1A, FKBP5, FLI1, FLNB, FLT1, FLT4, FLVCR1, FMNL3, FNDC10, FNDC4, FNDC5, FOLR2, FOS, FOXO4, FOXP4, FREM1, FRK, FRMD3, FRMD4A, FRMD4B, FRMD5, FRMD6, FSTL3, FTCDNL1, FXYD5, FXYD6, G0S2, GABARAPL1, GABRB2, GADD45A, GADD45B, GAL3ST4, GALNT1, GALNT15, GALNT17, GALNT2, GAS1, GAS7, GATM, GCLM, GCOM1, GEM, GFM1, GFPT2, GFRA1, GGCX, GGTA1, GHITM, GHR, GJA1, GLCE, GLI3, GLIPR1, GLMP, GLO1, GLRB, GLRX2, GLUL, GMDS, GMIP, GNA14, GNB5, GNG11, GNG2, GNG7, GNPTG, GNS, GOLGA8B, GOLM2, GORAB, GOT2, GPAM, GPC3, GPC4, GPCPD1, GPM6B, GPR137B, GPR180, GPR34, GPR63, GPRC5A, GPRC5C, GPX3, GPX4, GRAMD1B, GRAMD2B, GRB10, GRB14, GRIA3, GRID2, GRIK4, GRK3, GRK5, GRTP1, GSDME, GSKIP, GSN, GSTA1, GSTA3, GSTA4, GSTM4, GUK1, H2AJ, HABP4, HACD3, HACD4, HDAC9, HDX, HECTD2, HEG1, HEYL, HGF, HLF, HLTF, HMBS, HMCN1, HMGCR, HMGCS1, HOOK1, HOXA5, HPSE, HS1BP3, HS3ST3B1, HSD17B7, HSD3B2, HSDL1, HSPA4L, HSPA9, HSPB7, HSPD1, HSPE1, HSPE1-MOB4, HTATIP2, HYAL1, ICMT, IDI1, IDUA, IER2, IFI44L, IFI6, IFRD1, IGDCC4, IGF2, IGF2R, IGSF10, IKZF1, IL20RA, IL4R, IMPDH1, ING5, INHA, INMT, INPP4B, INSIG1, IPMK, IRAK3, IRF1, IRF2BP2, IRF6, IRS2, ISCA1, ISYNA1, ITGA1, ITGA11, ITGA5, ITGA7, ITGA8, ITM2C, ITPK1, ITPKB, ITPR3, IVNS1ABP, JADE3, JAM2, JDP2, JRK, JUN, KANK2, KAZN, KBTBD11, KCNJ5, KCNK2, KCNMA1, KCNMB4, KCNN2, KCNQ3, KCTD12, KCTD14, KCTD15, KDM1B, KDM4B, KIAA0040, KIAA1958, KICS2, KIF20B, KIF26B, KIF3C, KIF5C, KIFC3, KIRREL1, KITLG, KLF12, KLF15, KLF2, KLF6, KLF9, KLHDC8A, KLHL2, KLHL5, KREMEN1, KRT80, KSR1, LAIR1, LAMA2, LAMB1, LAMC3, LAPTM5, LDAF1, LDAH, LDLR, LDLRAD3, LEF1, LENG8, LEPROTL1, LGALS3, LGALS8, LGALSL, LHFPL6, LILRB4, LIMS1, LIN7A, LIPA, LIPE, LMOD1, LMTK2, LONP1, LOXL3, LPAR1, LPAR5, LPCAT2, LPIN1, LRFN5, LRP1, LRP11, LRP2BP, LRRC1, LRRC20, LRRC38, LRRC49, LRRC58, LRRC59, LRRFIP1, LRRK2, LRRN3, LSS, LTBP1, LTBP2, LTBP4, LY6E, LYNX1, LYRM2, LYRM7, LYSMD2, MAGI2, MALSU1, MALT1, MAN2A1, MAOB, MAP1B, MAP3K1, MAP3K13, MAP3K15, MAPK10, MAPK8IP1, MARCKSL1, MAT2A, MATN2, MB21D2, MBOAT1, MBOAT2, MC2R, MCAM, MCAT, MCC, MCM4, MCM5, MCM7, MCOLN3, MCTP2, MDFIC, MDH2, ME1, MED21, MED31, MEGF10, MEIS1, MEIS2, MERTK, MFAP4, MFGE8, MFSD6, MGARP, MGAT4A, MGP, MGST1, MIA2, MICAL2, MICAL3, MIF, MIMS2, MIX23, MLLT3, MMAB, MNDA, MOAP1, MOB3B, MOCOS, MOCS1, MOSMO, MOSPD1, MPP7, MPPED2, MRC2, MRPL1, MRPL11, MRPL18, MRPL33, MRPL48, MRPL49, MRPS11, MRPS25, MRPS28, MS4A4A, MS4A6A, MSANTD4, MSMO1, MSRA, MT1E, MT1F, MT1X, MTHFD1L, MTHFD2L, MTMR6, MTSS1, MTURN, MVD, MVK, MXD4, MXRA5, MXRA7, MYC, MYLIP, MYLK, MYO10, MYO15B, MYO16, MYO1B, MYO1C, MYO1E, MYO5C, MYOM1, N4BP2, NAALAD2, NACC1, NADK, NAGLU, NAIP, NARF, NAV2, NAV3, NBN, NBPF1, NBPF20, NCEH1, NCK2, NCLN, NCR3LG1, NDUFA11, NDUFA5, NDUFAF1, NDUFAF8, NDUFB5, NDUFS6, NEBL, NEGR1, NES, NEU1, NEURL1B, NFASC, NFATC1, NFATC2, NFE2L3, NFIA, NFKBIA, NFKBIZ, NGEF, NHSL1, NIBAN1, NID1, NLGN3, NLN, NME1, NOP10, NOSIP, NOTCH3, NOTCH4, NOVA2, NPC1, NPC2, NPTX1, NPTX2, NPTXR, NR0B1, NR1H3, NR2F1, NR3C2, NR4A1, NR4A2, NR5A1, NRCAM, NREP, NRIP3, NRP2, NSDHL, NSFL1C, NT5DC2, NT5E, NTMT1, NUDT12, NUDT19, NUP62CL, NUSAP1, NXN, NXPH1, NYNRIN, OBSL1, ODC1, OGFRL1, OGG1, OLFM1, OLFML3, OSGIN1, OSGIN2, OTULINL, OXCT1, P2RY8, P3H3, P4HB, PABIR3, PAFAH2, PAG1, PAIP2B, PAK5, PALM, PALMD, PALS2, PANX1, PAPSS2, PAQR8, PARM1, PARP16, PATJ, PBX1, PBX3, PC, PCBP4, PCCB, PCDH15, PCDH17, PCDH18, PCGF1, PCGF5, PCLO, PCNX2, PCP4, PCYOX1L, PCYT2, PDE5A, PDE6D, PDE8A, PDE8B, PDGFB, PDGFD, PDGFRA, PDGFRB, PDHB, PDHX, PDIA5, PDIA6, PDP2, PDZD8, PDZRN3, PEAR1, PEG3, PER1, PERP, PEX10, PEX3, PEX7, PGAM1, PGAM5, PGAP1, PGAP6, PGGHG, PGM1, PGM2, PGR, PGRMC1, PGRMC2, PHACTR2, PHF19, PHKA1, PHLDA1, PHLDB1, PHLDB3, PHYH, PHYHIPL, PI4K2B, PID1, PIK3CG, PIK3R1, PIR, PITPNM3, PITRM1, PKD2, PLA2G4A, PLA2R1, PLAAT3, PLAGL1, PLB1, PLCB2, PLCB3, PLCG2, PLCL1, PLD1, PLEK, PLEK2, PLEKHA2, PLEKHA4, PLEKHA6, PLEKHB2, PLEKHG5, PLEKHH2, PLK2, PLSCR4, PLTP, PLVAP, PLXDC2, PMEPA1, PODXL2, POGLUT3, POLR2L, POMP, PON2, POR, PORCN, POU6F1, PPA1, PPCS, PPIL1, PPL, PPM1H, PPM1M, PPP1CA, PPP1R14A, PPP1R3C, PPP3CA, PRDM11, PRDX2, PRDX3, PRDX5, PRELP, PRKAB2, PRKAR1A, PRKAR2B, PRKCD, PRKCZ, PRKD1, PRLR, PROX1, PRRX1, PRTFDC1, PRXL2A, PSAT1, PSD3, PSD4, PSPH, PTCH2, PTGER3, PTGER4, PTGFR, PTGS1, PTGS2, PTH1R, PTMS, PTPRB, PTPRE, PTPRF, PTPRJ, PTPRN2, PXYLP1, PYCR2, QPCT, QSOX1, RAB18, RAB20, RAB22A, RAB29, RAB32, RAB38, RAB3B, RAB4B, RABAC1, RABL3, RAD1, RADX, RAI2, RALGPS1, RANBP10, RAP1GAP, RAPGEF1, RAPH1, RARA, RARB, RARG, RASGRP3, RASSF2, RASSF4, RBM6, RBMS3, RCN3, RCSD1, RDH11, RDX, REC8, RELB, RENBP, REPS2, RERG, REXO2, RFC3, RGL1, RGPD8, RGS1, RGS2, RGS5, RGS7BP, RHBDD2, RHBDF2, RHBDL3, RHOBTB2, RIDA, RIMKLB, RIMS2, RIPOR3, RNASE1, RNASE6, RNASEK, RNASET2, RNF122, RNF144A, RNF152, RNF215, RNF217, RNF32, RNF43, RNF6, ROR1, ROR2, RORA, RPGRIP1L, RPL35A, RPP25, RPS10-NUDT3, RPS27, RRAGC, RRAGD, RRP12, RSAD2, RTN4IP1, RUNDC3B, RUNX1, RXFP1, RYR1, S100A6, S1PR1, SACK1H, SAMD12, SAMHD1, SAR1B, SARAF, SARM1, SATB2, SC5D, SCAND3, SCAP, SCARA3, SCARB1, SCCPDH, SCD, SCN1B, SCN3B, SCN7A, SCNN1A, SCPEP1, SCUBE1, SCUBE3, SDSL, SEC11C, SELENBP1, SELENOI, SELENOS, SELPLG, SEMA3B, SEMA3C, SEMA3D, SERAC1, SERINC5, SERTAD2, SESN3, SESTD1, SETBP1, SFMBT2, SFRP1, SFXN2, SFXN4, SGK1, SGPL1, SGSM2, SH2D4A, SH3BGR, SH3BGRL2, SH3BP4, SH3BP5, SH3D19, SH3GLB2, SH3PXD2A, SH3PXD2B, SHANK1, SHANK3, SHF, SHISA4, SHISA6, SHOC1, SHROOM2, SHROOM3, SIGLEC11, SLAIN1, SLBP, SLC10A7, SLC12A2, SLC16A1, SLC16A9, SLC18A2, SLC1A2, SLC1A3, SLC1A4, SLC1A5, SLC22A23, SLC22A3, SLC22A5, SLC25A11, SLC25A29, SLC26A2, SLC27A4, SLC27A6, SLC29A1, SLC2A13, SLC2A14, SLC31A1, SLC37A2, SLC38A1, SLC38A12, SLC38A7, SLC39A11, SLC39A6, SLC3A2, SLC41A2, SLC44A1, SLC4A3, SLC4A8, SLC50A1, SLC5A9, SLC67A2, SLC6A6, SLC6A9, SLC7A8, SLC9A9, SLC9B2, SLCO2B1, SLF2, SLFN5, SMARCC2, SMIM10L2A, SMTN, SMURF1, SMYD4, SNAI2, SNED1, SNTA1, SNTB1, SNX24, SOAT1, SOCS3, SOD1, SOX13, SOX4, SPATA31G1, SPATA6, SPATC1L, SPATS2L, SPECC1, SPRY3, SPTLC2, SPTLC3, SPTSSA, SQLE, SQSTM1, SREBF2, SRPRB, SRPX, SRPX2, SSBP2, SSC5D, SSPN, ST3GAL2, ST3GAL4, ST3GAL6, ST6GALNAC5, ST8SIA1, ST8SIA5, STAMBPL1, STAR, STARD4, STIP1, STK11IP, STK17B, STK32A, STOML1, STRIP2, STX3, SULT1E1, SULT2A1, SUSD1, SVEP1, SVIL, SYAP1, SYDE1, SYDE2, SYK, SYNC, SYNE1, SYNE3, SYP, SYT14, SYTL4, SYTL5, TAFA2, TARBP1, TATDN3, TBC1D1, TBC1D23, TBC1D2B, TBC1D32, TBC1D4, TC2N, TCEA3, TCEAL9, TCIRG1, TCTN3, TEC, TENT4B, TESC, TFEB, TGFB1, TGFBI, TGFBR3, TGM2, THBS2, THRB, THSD7A, TIAM1, TIE1, TIGAR, TIMP3, TIPARP, TLCD4, TLR1, TLR2, TLR4, TLR5, TLR7, TM7SF2, TMEM106A, TMEM108, TMEM132A, TMEM135, TMEM143, TMEM147, TMEM150C, TMEM176B, TMEM178B, TMEM200A, TMEM229B, TMEM38B, TMEM45A, TMEM47, TMEM51, TMEM63B, TMEM64, TMEM68, TMEM97, TMIGD3, TMSB4X, TNFAIP2, TNFRSF11A, TNFRSF12A, TNFRSF21, TNFRSF25, TNFSF12, TNFSF13B, TNIK, TNS3, TOB1, TOB2, TOM1L1, TOR1AIP2, TPD52, TPD52L1, TPGS2, TPMT, TRAF1, TRAPPC2L, TRERF1, TRIB1, TRIM14, TRIM24, TRIM25, TRIM62, TRIP10, TRPM2, TRPM3, TSC22D1, TSFM, TSGA10, TSHZ2, TSHZ3, TSNAX, TSPAN12, TSPAN13, TSPAN18, TSPAN9, TSPOAP1, TSPYL2, TTC14, TTLL3, TTN, TUB, TUBA1B, TUBA1C, TUBA4A, TUBB4A, TUFT1, TWF2, TXN, TXN2, TXNDC17, TXNRD1, TYROBP, UACA, UBALD1, UBAP2, UBE2E2, UCHL3, UNC5B, UNC5C, UNC80, UQCRFS1, USP32, USP36, USP53, UTRN, VAMP1, VAPB, VASH1, VAT1, VCAM1, VDR, VLDLR, VPS37B, VRK1, VSIG10, VSNL1, VTN, VWF, WASF1, WBP2, WDFY4, WDR31, WDR59, WDR77, WEE1, WFDC1, WIPF1, WIPF3, WNK2, WNT11, WNT4, WSCD1, XYLT1, YARS1, YPEL2, YWHAG, ZBTB16, ZBTB43, ZBTB46, ZBTB7C, ZC3H12A, ZDHHC9, ZEB1, ZFAND4, ZFHX4, ZFP3, ZFP36L2, ZHX1, ZIM2, ZMAT3, ZMPSTE24, ZNF189, ZNF217, ZNF219, ZNF230, ZNF275, ZNF28, ZNF334, ZNF354C, ZNF385A, ZNF385B, ZNF416, ZNF418, ZNF431, ZNF439, ZNF483, ZNF514, ZNF519, ZNF540, ZNF563, ZNF577, ZNF584, ZNF649, ZNF665, ZNF677, ZNF701, ZNF704, ZNF711, ZNF774, ZNF792, ZNF853, ZNF879, ZNHIT2, ZNRF3, ZRANB1
